Paper: PMC8892337 (part 4 of 4)
Source: Rummagene, which extracts columns of genes from supplementary tables. Genes are given as human symbols even where the study used another organism, and not in the table's order.

Column: pnas.2107406119.sd08.xlsx-275_genes-genes
Genes (272): RYBP, ZC3H4, COL4A1, PKD2, ADAMTS17, SAMD13, MAFK, HUNK, BBS9, ARPC1B, PARP8, CHODL, KIF21B, SAPCD2, DGKE, ZMIZ1, KMT2A, MAP2, SRSF11, TSPAN4, JAK2, ARHGDIA, FYTTD1, DPP7, LZTS3, ZNF384, TOP6BL, HMX1, DDX11, TGFBR3, PTCH2, DTX1, ZNF639, KCNK5, TEX264, NR3C1, SPATS2L, POLR2B, NR2F6, MFSD12, PLCL2, DAGLA, CREG1, HDIP1, TSLIG3A, C3orf70, SSU72, SLC45A3, ZFP30, CFAP69, WDR86, ZNF398, IREB2, HOXD11, CLIP4, GSN, C1orf21, COL4A4, KCTD11, ADAMTS10, CA8, SYT17, MYADM, RCAN1, NKAIN4, NPR1, AK4, ARPC5, VGLL3, KCNH2, THBS3, RSAD1, SLC9D1, VEGFA, ESYT2, NEK6, MRPS2, YPEL2, ENO3, TMEM130, PRKAG2, LBH, TMTC4, FBRS, JUND, EZH2, SIAH2, CNTFR, SEC31A, CORO7, UBE2I, CTCF, CUX1, XPC, GOLGA7, FAM228B, SMAD1, CACNA1H, CDT1, TEAD4, SNX8, NRG1, CYB5A, ARHGEF10, DHDDS, AFAP1, CBX3, APH1B, PSEN2, IRF1, IL17RD, MVD, SYNGAP1, COMMD7, EFNA1, RTN4, CAPN7, EFNA2, ACKR3, AKT3, ZNF558, GLUD1, CAMKV, ATXN2L, STEAP2, RBM20, BBX, ERF, SLC2A4RG, TNIK, DALRD3, PREX1, MATK, LRRK1, GAMT, NRXN2, HSD11B1L, FAR2, ATIC, PLK2, EPHB1, OLFML2A, COLGALT1, NECAB2, SLC1A1, ARRB1, DOCK3, P4HA1, NDUFAF3, FAM117B, DST, AGRN, DYRK4, VPS9D1, HMGA2, GULP1, FADS2, DOCK10, ETV6, KDM4B, ZBTB47, SAMD1, FRMD3, JUN, SPIRE1, FH, IGF1R, REPIN1, MMP17, CRMP1, KDELR2, KLF9, CDC42BPA, NDFIP2, SLC7A6, PDE3A, NBPF10, TBC1D9, DAB1, NME4, CSK, SVIL, CTDSP1, DEGS1, ZNF395, TRAP1, FBN3, SMS, SYNJ2, CSNK1G2, ADCY3, CNNM1, COL4A2, S100A11, RCN3, SIK1, ETS2, UGP2, CBR3, GFRA2, WASF3, ZSWIM5, RNPS1, SLC38A1, LRRN1, NADK2, RGL1, MORF4L2, LTBP1, HOOK3, RXRA, N4BP2, INSIG1, GPX4, CD151, NRIP3, ATAD3A, PTGFRN, GATM, AGPAT3, CBFB, RNPEP, NOTUM, PFKP, CXADR, BAIAP3, ARL10, HRAS, CD83, BOK, RIC1, UHRF1, COX20, NEBL, SACS, KDM5B, DDHD2, SERPINB6, KANK1, TBL1XR1, ANXA5, RGS20, MRI1, TDRD7, FZR1, PARP1, NFIC, PIEZO1, GFPT1, CDKN1A, SUMF1, BEND3, SCCPDH, PCSK6, TMEM184B, MPV17L, TUBB, STUB1, CSF1, UBE2R2, TCF4, GNG4, PDGFA, TMCC3, CBLB, DENND5B, PATL1, ZFAND6, DUSP3, BMP2, MAP1LC3B, ADCYAP1R1
